Gene lists read by software from the paper's tables and supplementary files (Rummagene). Names were converted to human gene symbols, whatever the organism studied; row order is not kept.

Genes (9): CSRP2, LDHB, TXNDC5, TEC, C1R, PGLYRP1, CUEDC2, NR1D1, ENO1
Column: v1.xml-TABLE_1-A

Genes (33): HCST, ATL1, ATG101, DCN, F3, GNAI3, GPNMB, GNL1, TGFBR2, HLA-C, DMKN, ANXA1, WDFY1, RARRES2, PSMB9, LRR1, ATG4D, ATG16L1, OTUB1, KEAP1, YJEFN3, RNF217, RASGRP1, NMI, RNF114, IRAK3, FOXK2, RNF126, SOCS6, UBE2J2, GPR155, PSMB1, TNFSF10
Column: v1.xml-TABLE_2-Functional_Term

Genes (13): MAPKAPK3, DDIT3, TMEM59, TEC, CD47, NR1D1, C1R, UBE2L3, PARP12, F3, CUEDC2, GNB1, PSMC6
Column: v1.xml-TABLE_2-Unique_to_tricolored_bats

Genes (17): SUPT20H, XBP1, MIOS, PHB2, HIVEP1, PSMA3, EREG, TRAF3, ATG2A, EMC6, HERC4, PLK2, FNIP1, MKNK2, RAB7A, HPSE, RNF19B
Column: v1.xml-TABLE_2-Shared

Genes (6): IRAK3, CROT, TNFSF10, F3, CYLD, ACSM3
Column: v1.xml-TABLE_3-Gene

Genes (884): LAMTOR5, SCG3, VSNL1, ACTR8, RANBP6, UTP15, CHUK, PLEKHG6, TUBGCP3, RBMS2, NDUFA9, SPINT1, RBM11, IFRD1, PFKFB2, KLHDC2, ELOVL4, RPA1, RPL4, YJEFN3, YIPF2, KIAA0586, SERPINB7, SLC3A1, PARP12, TMCC3, DTWD1, RPL27A, TUBGCP2, OS9, CGGBP1, SLCO1A2, SIL1, GPD2, SEMA3C, MTR, SACM1L, NAA35, ZNF593, ATP6V0B, RARRES2, CROT, FANCL, MAP9, POLN, PRDX1, MIB1, RCAN3, HAT1, ACVRL1, RNF168, TTC14, KIF20B, AASS, SESTD1, GJB6, MPRIP, ARL2BP, EIF2B5, DDIT3, SDCBP, NAP1L1, DUSP6, CNOT11, SMAD4, PARL, DOCK4, API5, TRMT10B, C1S, POLR3B, ATG4D, POLR2E, DYNC2H1, PYROXD1, TRDMT1, LIMS1, RPL32, SEMA3E, TMEM64, HMG20B, RPS2, INTS8, RXRA, PLP2, RPS6KB2, DDA1, HCST, LSM1, CLK1, INTS13, FIS1, CASP3, INPP5A, RPS24, DNAI4, CHKA, GJA1, NDUFA1, JKAMP, EFNA1, POLR2B, SLC4A1AP, GMPR, HIVEP1, ILF2, KIF13A, LIPT1, TMOD4, GTPBP10, CELA1, SLC18B1, WASF2, EEF2KMT, METTL23, NOTCH2, ACP6, BRWD3, B4GALT5, AGFG1, RNF8, MYO9B, NAPG, LYZ, TRIM26, MYO1H, MTMR10, HEMGN, TCEA3, CDC34, ARHGAP24, RNF19B, TERF2, VGLL3, MSH2, AP4E1, TNS2, WRNIP1, EZH1, ARMC1, INTS12, CYRIB, DPM1, TSPYL2, RPL9, PLK4, TRAPPC13, RPF1, ABCA6, TMEM205, GORASP2, HABP4, NOP56, RPP38, CENATAC, CSTB, PFKFB3, SRSF1, TOX3, PLPP3, FAM81A, FGL2, NDUFS1, SMTNL1, DCTN4, FAM174A, GATA3, ARHGEF7, SLC16A1, ARPC1B, ARFIP1, ASCL3, XPO1, ATP2B1, CFL2, MARS1, WDR12, KIDINS220, PHF10, CHPT1, ZNF22, LARP7, SAP130, RABAC1, SNRPA, SAR1A, ABRA, DDB1, FBXL5, ACAT2, ESD, CEP135, ATG2A, XPO4, VPS35, ACOT4, RNF125, CCNDBP1, RTN4IP1, KIF2C, IVNS1ABP, PDCD2L, YWHAE, CLASP2, SNX7, SCYL3, EFTUD2, GUSB, SCUBE2, KRT10, UVSSA, PCDH8, NLN, UFSP2, CDK5R1, ELP2, TTC4, NBN, RANGAP1, KLHL42, IP6K1, TRMT13, HPSE, SLC35A1, IMPDH2, CYTH3, ASTE1, MKNK2, NCAPG, ABI1, IRAK4, FBXO8, CD59, MCUR1, DNAJC6, KLF4, ATG101, HNRNPAB, TRNT1, HR, GOLGA3, EXOC6, CUEDC2, PHTF1, SMPDL3A, ZMYM1, TMEM59, MTOR, STMN1, TMEM120A, NPC1, AVL9, MAPKAPK3, SPARC, USP39, RASGRP1, ATP6V1C2, BLOC1S1, BCO2, SLC3A2, MYH7, NUP54, MRPS10, MRPS23, RRN3, SLC6A6, EXOC2, FAM114A2, FLOT1, USP36, COPS5, RNF216, OSMR, NAALAD2, EMC6, SPSB3, SLC6A14, ZNF608, UTP18, PIK3CA, REPS1, GSK3A, NSDHL, TNS1, RNF126, RPE65, YJU2B, NHSL3, TBC1D8, SGF29, DDX23, PARP16, HELQ, NUP214, GJB3, WDR1, DMTF1, CNIH4, PCNT, ZCCHC17, PHLDB2, IFT74, NR2C1, PHRF1, XBP1, ASL, CUL4B, ZDHHC17, FOSL1, TMEM70, BBLN, CXXC5, ARID5B, NMD3, YPEL5, FAM171A1, NDUFA10, ARL14EP, SLC36A4, CCDC73, HSF1, HIKESHI, KANSL1, FKBP7, SDCBP2, RIN3, SNRPE, ARHGAP32, FASTKD1, LYVE1, SMURF1, RTCA, ZBED5, GRB14, F3, SOCS6, DYNC1LI1, MFN2, CTSA, ZNF699, GK, CD47, TTC33, CFAP36, WDR70, SLC26A4, ABCA8, ATP13A3, POLR2J, GALNT3, GDA, NT5C2, UBA6, LRRC34, PIGX, NDC80, SNAI2, BLMH, RBBP7, CDH2, CEP19, KLHL2, GPR160, GPR155, PHOSPHO2, CHST3, TGFBR2, MGAT4A, KLF10, CEP83, MYO19, CYLD, CIAO2B, RAB7A, TAF1, GPNMB, METTL5, TRAM1, ATP5PD, TACC1, LIMA1, MCM4, EXPH5, RAD23B, EIF1B, DDX47, FOXJ2, BAG1, NFIL3, FOXK2, VPS37A, TENT5B, EPB41L4A, PRPF39, MFF, FAM193B, PRDX5, TXNDC5, CABIN1, EXOC3, FDFT1, RAPGEF1, CEP78, ECI2, OSBPL9, FGD2, FTSJ3, PHF14, ATAD5, CHMP4C, XPA, PSMB9, SLX9, FAM161A, PRLR, LRRC8C, ENO3, ZW10, ZNF189, CHAF1B, MGST1, DNMT1, UCK2, KLHL24, SYNM, KRT78, SNAPC2, SERPINB13, VPS29, KLF6, CSNK2A1, ALCAM, PEX3, NDUFS6, THUMPD2, SMC2, UTP4, SYPL1, CTNNB1, QPCT, CLIP2, SCYL1, LRR1, SKP1, OTUB1, EEIG2, MTMR12, DNM1L, C1GALT1, MSMO1, BAG4, TRMT10C, SRSF7, TP53INP1, KRTDAP, ATP9B, SGK1, EIF1, COPS8, RP2, MRPS21, GOPC, STK4, HNRNPA3, WWC1, AK3, SUPT5H, EVPL, SNX16, GLUL, TTC17, CRY2, PGLYRP1, TENT5C, PIGV, GNL1, FNIP1, RNF217, EPB41L5, MNS1, UPF3A, TATDN1, NPM2, RPSA, TSC2, GAPDH, NXF1, PRELID3A, MED15, KANK1, SASS6, TNKS2, GNA11, TCIRG1, ARPC5, VAC14, ZNF3, GNPNAT1, PHLPP2, TEC, C1R, SUB1, IRF2, TENT4A, ESYT3, DHX16, THNSL1, NSUN5, WDR75, PSMB3, DNAJC9, ALDH7A1, GMPS, PPFIBP1, FAM114A1, EEF1E1, ACSM3, CEP170, MRPL16, ATL1, CUX1, EBNA1BP2, BCAP29, BTBD10, SSR2, PANK3, OGFOD3, WDFY1, STAM, ASPM, PAK6, SLC5A1, MIOS, MRPL20, LYSMD2, LAYN, ANKH, FABP3, UQCC5, NQO2, RYR3, ELK4, METTL13, RBBP8, CLPTM1, RPL23A, SLC35G1, ADCY2, ATG16L1, RAB13, RPP40, ME2, KLC1, PLK2, ATP5F1A, POLR1B, PTBP1, NDUFAF5, CIRBP, SLC25A4, FHDC1, ADGRG1, BNIP2, VEGFB, SLC66A2, EIF4A1, ARPC1A, MYH1, CCDC18, ODR4, MRPL18, LTO1, KPNA2, IRAK3, ZDHHC20, CPAP, PPA2, ODC1, CDC42BPG, DBF4, OXSR1, GNPTG, FBP1, MYO1C, PDCD2, TRAF3, PDLIM2, NDUFB3, MAF1, CKAP2L, AXIN2, EFEMP1, GADD45A, CDC73, CASD1, TCTN1, HACD1, CDCA7L, BNIPL, PRDX4, SESN3, OSGEP, CSTA, POC5, EDEM2, MAP3K15, VPS4B, TRIM28, HMGA1, LDHB, RICTOR, DDX27, NCAPH, POLR2G, GLUD1, MCM8, CFAP45, NOP16, CDC20, GMFG, COIL, PSMA3, MTURN, LRRC8D, NR1D1, KRT16, MFSD1, RPS25, KRT18, TCFL5, CIBAR1, PHACTR4, GAR1, CAVIN1, DMAC2L, RBM6, GARIN4, RHOA, RPL34, PHB2, TFPI2, CHRAC1, SCCPDH, PSMB1, SERAC1, STK11, EDEM1, LIG3, SACK1G, GEMIN5, SNIP1, HK1, CCND2, USP38, COQ6, ICMT, QDPR, GPCPD1, POLG2, RPL35A, MSH6, TRPT1, SLCO4C1, RNPC3, SPATA6, RNF114, SGO1, HERC4, RBFOX2, UBE2L3, CSNK1G2, VDAC3, SFSWAP, NEXN, EIF3I, RLIG1, MAP7, AP2M1, ATP6V1H, RPL12, EIF3E, CCNI, OSTM1, PRPF4, SHTN1, ATP23, SNAPC5, RFESD, SPINK5, DENND5A, LCLAT1, FAM149B1, DNAJC10, AKR1A1, MAP4, LSM8, PCNX4, HOXA2, SCLT1, LGALS3, AFG3L2, DMKN, MPPE1, MAP3K10, ASNSD1, ENO1, AKT2, AHCYL1, CLU, CFAP298, SHROOM2, SENP3, SSX2IP, GALNT12, DPH7, NCK1, SDR16C5, TMED9, GGPS1, NUDT9, UBE2J2, MRPL35, FIBP, PTGFRN, VKORC1, ZDHHC3, MTRR, RPS9, TRAPPC4, GNB1, EREG, CTDP1, TMEM171, SETBP1, NPHP3, ARID1B, TLR2, EXOSC10, GNB4, LRBA, YBX3, PHKB, LARP4B, WDR36, THAP2, HEXB, P2RY1, ELOVL7, ANXA1, SPAG1, NGRN, SLC12A4, WDSUB1, EPHA1, PPP6R3, TMEM63B, KDM4B, SERINC5, GADD45GIP1, ZNF236, KEAP1, THOC3, TMA7, NEDD9, THADA, CSRP2, MRPL2, PPWD1, RTKN, DEGS1, IREB2, NENF, RBM8A, RIMKLB, ATAD1, ATP6V1F, SC5D, ANKRD6, AFG2B, MACC1, ZDHHC6, TBPL1, SEPTIN8, MON1A, RNF14, NDUFB5, CD68, SART3, PSMB2, SLC39A1, TSLIG1, PPP1R7, EI24, MRPL24, SAR1B, PFN1, JPT2, GTF2E2, MICOS13, NRBP1, IRX2, NMI, PPP2CB, NRTN, CXCL16, TIGAR, PARP15, TNFSF10, FBXL4, DHX29, EMC8, CIAO2A, MRPS9, PLD3, FH, PAFAH1B1, SMDT1, GNAI3, HSCB, MYOF, SCHIP1, RABGGTB, YAE1, CHD2, NAPA, RPS27, SLC7A11, ADD3, PHGDH, LRIF1, RPS6KA1, RASSF8, CLK4, PTPN21, ABCA5, APOE, DCN, PIK3C3, PRDX6, BSG, GLMP, ZDHHC23, CTRC, ZNF598, APBB2, CCDC152, P4HA2, CCDC125, EIF2S1, DDX17, OGFRL1, DDX50, RPS3A, HMBS, NSMCE1, PSMC6, KLHL7, EIF6, SCIN, CTBS, ZNRD2, GOT2, SCNN1A, PTPRK, SEPHS1, TEF, P2RX4, AVPI1, TMED10, COPS4, MX1, NOL12, CNDP2, BICDL1, NUBP1, DDX49, SUPT20H, FRMD4B, ZBTB2, PABPC4, MRPL39, VAMP3, THOC1, GABARAP
Column: ECE3-16-e74588-s001.xlsx-Supplementary_1-geneName

Genes (90): VPS29, PHGDH, RABGGTB, INPP5A, CLK4, LDHB, FGL2, PSMC6, FASTKD1, PGLYRP1, RPS2, SRSF1, KPNA2, CUX1, EEIG2, FH, FOSL1, ABCA6, SRSF7, MIOS, DEGS1, C1R, CFAP298, RPS6KA1, EDEM2, BSG, EPHA1, TXNDC5, DNM1L, TTC4, ZBED5, SDCBP2, NDUFB3, CLPTM1, TATDN1, ENO1, KLF4, ANKH, ABCA8, TEC, MAP4, PSMA3, NRTN, TNS1, YIPF2, NFIL3, VAMP3, KANSL1, ATP6V0B, SLC39A1, MAPKAPK3, CASD1, SSR2, ARID1B, CSRP2, APBB2, NHSL3, MARS1, THAP2, PARP12, TMEM70, ARHGEF7, CCDC152, KLF6, EIF1, SERAC1, SLC3A2, JPT2, AVPI1, ATP5F1A, CKAP2L, SCHIP1, PPWD1, PTPRK, SCYL1, DDX17, NR1D1, THOC1, POLG2, CLIP2, KLHDC2, SKP1, LIPT1, EIF1B, GNB1, PHB2, CUEDC2, DDIT3, TMCC3, PABPC4
Column: ECE3-16-e74588-s001.xlsx-Supplemental_Table_2A-Gene_Name

Genes (188): PSMB9, MACC1, KLHL7, THADA, NUP54, CLU, VDAC3, GAR1, UPF3A, SACM1L, ZNF22, DBF4, GALNT12, SNRPE, SLCO1A2, GTPBP10, AFG3L2, PLD3, ASPM, RARRES2, IRX2, LARP7, OS9, ARL2BP, THOC3, SCIN, SPARC, RPL32, POLR2G, PHF10, MRPS21, CFAP36, HOXA2, HMGA1, PIK3C3, IVNS1ABP, PDLIM2, NDUFS1, WDR70, SGO1, RAPGEF1, MRPS10, PARL, QPCT, ZDHHC23, YBX3, ASCL3, PSMB1, P4HA2, CDC34, MTRR, SLC26A4, HABP4, NCAPH, INTS12, DUSP6, FGD2, TNFSF10, EEF1E1, DPM1, AXIN2, RPE65, ANKRD6, AHCYL1, YJEFN3, NEXN, MYO1H, ATL1, ATP5PD, PRLR, GRB14, MX1, LARP4B, RNF114, LYZ, ACSM3, MRPL16, PEX3, SART3, LIMS1, GJA1, RPP38, GLUL, ESYT3, SMURF1, ODR4, PSMB3, RPL4, GPCPD1, KRT10, CENATAC, PARP15, CHST3, LYSMD2, SLCO4C1, NSDHL, FAM171A1, NDUFA10, NT5C2, RNF216, GK, BTBD10, EFEMP1, PFKFB3, EIF2B5, THUMPD2, IFT74, LCLAT1, ZNF699, NBN, CD47, NDUFS6, MYOF, FLOT1, LRRC8D, SNIP1, EI24, CROT, CEP78, KRT78, RPL9, RNF8, SEMA3C, TSC2, ADCY2, CNOT11, MTMR10, RPL34, SNAPC5, SCLT1, GOPC, C1GALT1, IMPDH2, TCFL5, SLC16A1, MRPL2, BCO2, SHTN1, KRTDAP, LYVE1, UBE2L3, GPNMB, LTO1, ZDHHC20, COPS5, BAG1, MRPL20, ARHGAP24, ASTE1, SCNN1A, RNF168, MAP9, MAP3K10, ZCCHC17, HEXB, NENF, DNAI4, MCM8, SASS6, CDH2, CXCL16, NDUFA1, CFAP45, ALCAM, RPS3A, NSMCE1, GOLGA3, RBMS2, ACOT4, DDX49, NPM2, PFN1, IRAK3, MGAT4A, F3, MED15, CCNI, ZNF608, FDFT1, POLN, TRMT10B, PDCD2, CYLD, TMA7, RPL12, NEDD9, POLR3B, RP2
Column: ECE3-16-e74588-s001.xlsx-Supplemental_Table_3A-Gene_Name

Paper: PMC13715504
